Paper: PMC3858365
Gene lists read by software from the paper's tables and supplementary files (Rummagene). Names were converted to human gene symbols, whatever the organism studied; row order is not kept.

Column: pone.0083101.nxml--Unnamed_3
Caption: controls but this time including only DZ twins as cases. Results are shown in **Table 3**  Results for Association with Dizygous (DZ) twinness for SNPs with P-value < 1 × 10-5 in Stage 1THSD7BKCNJ3MGLL-SYNE1GRM3ABCB1ADAMTSL1ABCA1FIBCD1ADARB2HSPA14ADAM12TMTC1NTRK3
Genes (12): ABCB1, ADAM12, ADARB2, FIBCD1, GRM3, HSPA14, KCNJ3, MGLL, NTRK3, SYNE1, THSD7B, TMTC1
